Paper: PMC3592476 (part 2 of 3)
Gene lists read by software from the paper's tables and supplementary files (Rummagene). Names were converted to human gene symbols, whatever the organism studied; row order is not kept.

Column: supp_gks959_nar-01501-x-2012-File009.xls-90_min_TsA_vs_90_min_EtOH-Gene
Caption: Supplementary Data
Genes (2070): AAR2, AARS1, AARS2, ABCF1, ABHD14A, ABHD17B, ABTB1, ACAA1, ACAD8, ACBD3, ACOT1, ACOT2, ACOT4, ACSL3, ACTMAP, ADAMTS1, ADAP1, ADAP2, ADIPOR1, ADISSP, ADM, ADM2, ADNP, ADO, ADORA3, ADPRM, ADRB2, ADSS2, AEBP2, AFF1, AFTPH, AGAP3, AHR, AIDA, AIMP2, AIP, AIRIM, AK4, AKAP11, AKAP17A, AKIRIN2, AKR7A3, AKTIP, ALAS1, ALDH1B1, ALDH3B1, ALDH6A1, ALDOA, ALG3, ALKAL1, ALKBH1, ALKBH2, ALX1, AMD1, AMER1, AMZ2, ANAPC11, ANAPC13, ANG, ANKFY1, ANKRD13A, ANKRD13D, ANKRD27, ANKRD35, ANKRD37, ANKRD49, ANKRD55, ANKRD9, ANTKMT, ANXA1, AP1G1, AP1M1, AP3M1, AP5S1, APAF1, APBA3, APCDD1, ARFGAP2, ARFGAP3, ARHGAP30, ARHGAP9, ARHGEF10, ARHGEF2, ARHGEF3, ARHGEF39, ARID1A, ARID3B, ARID4A, ARID4B, ARID5B, ARK2N, ARL4A, ARL6IP1, ARMC5, ARMCX6, ARRDC4, ARSD, ARV1, ASB1, ASB3, ASB8, ASCC2, ASCL2, ASF1A, ASNSD1, ASPHD2, ASTE1, ATF3, ATF5, ATG101, ATG16L1, ATIC, ATN1, ATP11B, ATP13A1, ATP1B3, ATP2C1, ATP5IF1, ATP5MC2, ATP5MG, ATP6V1A, ATP6V1B2, ATP6V1C1, ATP6V1G2, ATXN1L, ATXN7L2, AUNIP, AVPI1, AXIN1, AZU1, B3GALT4, B3GALT6, B3GNT2, B3GNT8, B4GALT7, BAG3, BAG4, BAG5, BAMBI, BATF3, BAZ1A, BBS12, BCCIP, BCDIN3D, BCL2L1, BCL3, BCL6, BCL7B, BCOR, BCS1L, BDP1, BEST1, BEX1, BFAR, BHLHE22, BHLHE40, BICD2, BLCAP, BLM, BLOC1S6, BLVRA, BLVRB, BMF, BMP8A, BMP8B, BMS1, BNIP1, BNIP3L, BOLA3, BORA, BORCS7, BPNT2, BRD2, BRD9, BRF2, BRICD5, BRIX1, BRMS1L, BRPF3, BTBD6, BTG3, BTN2A1, BYSL, C12orf76, C14orf93, C17orf58, C18orf54, C19orf12, C1orf52, C1orf53, C1orf74, C2CD2, C2CD2L, C2orf42, C3AR1, C4orf33, C4orf46, C6orf120, C6orf136, C8orf33, C8orf76, C9orf40, C9orf85, CA11, CABIN1, CABLES1, CALM1, CALM3, CALU, CAMLG, CAMTA1, CAND2, CAPN15, CAPN7, CARD19, CARD6, CASP3, CAST, CASZ1, CAVIN3, CBL, CBS, CBX1, CBX3, CBX4, CBY1, CCAR1, CCDC106, CCDC112, CCDC12, CCDC137, CCDC174, CCDC28A, CCDC47, CCDC59, CCDC6, CCDC71, CCDC86, CCDC92, CCL2, CCL23, CCL3, CCL3L1, CCL3L3, CCL4, CCM2, CCNA1, CCNB1IP1, CCNB2, CCNC, CCND3, CCNDBP1, CCNYL1, CCR1, CCS, CCT8, CD248, CD302, CD36, CD44, CD46, CD6, CDC20, CDC25A, CDC34, CDC42EP3, CDC42EP4, CDC42SE2, CDC7, CDCA2, CDK20, CDK9, CDKN1A, CDKN2AIP, CDKN2C, CDKN2D, CDO1, CDR2, CDS1, CDT1, CEBPB, CEBPD, CEBPE, CEBPG, CELF1, CELF2, CENATAC, CENPA, CENPB, CENPK, CENPM, CENPV, CENPW, CEP120, CEP135, CEP164, CEP19, CEP55, CEP68, CEP95, CEPT1, CFAP184, CFAP20, CFAP68, CGRRF1, CHCHD4, CHCHD5, CHCHD7, CHD7, CHKA, CHMP1B, CHMP2A, CHPT1, CHRNB1, CHST10, CHTOP, CIAO1, CIBAR1, CIDEB, CIPC, CKS2, CLASRP, CLBA1, CLDN12, CLDN14, CLDN15, CLDND1, CLEC18C, CLK1, CLK2, CLK3, CLK4, CLN3, CLN8, CLP1, CLPTM1, CMSS1, CMTM3, CMTM7, CMTR2, CNEP1R1, CNN2, CNOT8, CNST, COIL, COMMD10, COMT, COPS2, COPS4, COPS7A, COQ10B, COQ2, CORO1A, CORO1C, COX10, COX19, COX6B1, COX8A, CPAP, CPD, CPEB2, CPEB4, CPNE3, CPNE8, CPSF4, CRACDL, CREB3, CREG1, CRIP1, CRLS1, CRY2, CRYZL1, CS, CSF1R, CSF3R, CSGALNACT2, CSNK1D, CSRNP1, CSRNP2, CSTF1, CSTF2, CSTF3, CTCF, CTDSP1, CTDSP2, CTDSPL, CTDSPL2, CTNNB1, CTR9, CTSC, CTSH, CTTNBP2NL, CTU1, CUTA, CX3CR1, CXCL8, CXCR2, CXCR4, CYB5R1, CYB5R2, CYC1, CYFIP1, CYP1B1, CYP2C9, CYP46A1, CYREN, CYTH1, CYTH2, DAAM1, DAB2, DACT3, DAGLA, DAPP1, DBN1, DBP, DCAF13, DCAF16, DCAF4, DCAF6, DCK, DCLRE1A, DCLRE1B, DCLRE1C, DCUN1D3, DCXR, DDA1, DDB1, DDI2, DDIAS, DDIT4, DDRGK1, DDT, DDX19A, DDX20, DDX21, DDX28, DDX59, DDX6, DDX60, DECR2, DEDD, DEPDC5, DEPDC7, DESI2, DFFB, DGCR8, DHRS9, DHX16, DHX29, DHX35, DHX40, DIAPH1, DIDO1, DIMT1, DIPK1B, DIPK2A, DIS3, DISP1, DLL1, DLX1, DMAC1, DMRT3, DMRTA2, DNAAF2, DNAAF4, DNAJA4, DNAJB1, DNAJB11, DNAJB12, DNAJB14, DNAJB2, DNAJB4, DNAJB6, DNAJC11, DNAJC14, DNAJC17, DNAJC25, DNAL4, DNASE2, DNM1L, DNMT1, DOCK8, DOK2, DOLK, DOLPP1, DPM1, DPP7, DRG2, DSTYK, DTL, DUS3L, DUSP1, DUSP10, DUSP12, DUSP14, DUSP23, DUSP28, DUSP3, DUSP6, DYM, DYNC1I2, DYNLRB1, DYNLT3, DYRK2, DZANK1, E2F2, E2F6, E2F8, EBAG9, ECHDC1, ECHDC2, ECM1, EDEM3, EEIG2, EFCAB14, EGLN2, EGR3, EHD4, EI24, EID2B, EIF1, EIF2B2, EIF2S1, EIF3M, EIF4E2, EIF4EBP2, EIF5, EIF5A2, ELAVL1, ELF2, ELF4, ELMO1, ELMO2, ELOVL4, ELP2, ELP6, EMILIN2, EML3, EMP3, ENOPH1, ENTR1, EOLA1, EOLA2, EPB41L3, EPC1, EPN1, EPOR, ERAL1, ERC1, ERCC1, ERI3, ERLEC1, ESCO2, ETS2, ETV3, EXOC1, EXOC8, EXTL2, F11R, F2RL3, FADD, FAF1, FAHD1, FAM107B, FAM117A, FAM120AOS, FAM120B, FAM124B, FAM131A, FAM174A, FAM181B, FAM209A, FAM241B, FAM3A, FAM43A, FAM53C, FAM91A1, FANCD2, FANCE, FASTKD3, FASTKD5, FBXO17, FBXO3, FBXO31, FBXO32, FBXO33, FBXW4, FCRLB, FDXR, FEM1A, FER1L5, FERMT3, FES, FGFR1OP2, FGL2, FGR, FHIP2A, FICD, FIGNL1, FIZ1, FKBP1A, FKBPL, FLAD1, FLI1, FLOT2, FLRT1, FLT3LG, FOS, FOXD2, FOXD4, FOXD4L1, FOXJ2, FOXO3, FOXP1, FOXP2, FOXRED2, FRS3, FUBP3, FUCA1, FUS, FXR1, FXR2, FXYD5, FZD9, G0S2, G3BP2, GADD45A, GADD45B, GALR2, GALT, GANAB, GAR1, GATAD2B, GBE1, GBP4, GBP5, GCA, GCAT, GCC1, GCNT1, GDE1, GEMIN4, GEMIN7, GET1, GFI1, GFM2, GFPT1, GGCT, GGCX, GGNBP2, GHRL, GIMAP6, GINS3, GIPC1, GLRX, GLRX3, GLRX5, GLT8D1, GMCL1, GMEB1, GMEB2, GNAQ, GNE, GNL3, GNPDA2, GOLGA7, GOLM2, GOPC, GOSR1, GP9, GPANK1, GPATCH3, GPBP1, GPER1, GPR132, GPR137, GPR3, GPR65, GPR68, GPRC5C, GPSM3, GPX1, GPX7, GRAMD2B, GRAMD4, GRAP, GRPEL2, GRWD1, GSDMD, GSKIP, GSPT2, GSTP1, GSTZ1, GTF2H3, GTF3C4, GTPBP6, GUCD1, GZF1, H1-0, H2AX, HABP4, HADHB, HAUS6, HBEGF, HCFC1, HCST, HDAC3, HDAC9, HDDC2, HDIP1, HEATR5B, HELLS, HERPUD1, HEYL, HGS, HIC2, HIF1A, HIGD1A, HILPDA, HINFP, HINT2, HIRIP3, HK2, HLA-DMA, HLA-DRA, HLTF, HLX, HM13, HMGN4, HNRNPL, HNRNPLL, HNRNPUL1, HOXA10, HOXA13, HOXA5, HOXA9, HPDL, HPF1, HPS1, HPS4, HPS6, HROB, HSF1, HSF2, HSPA13, HSPA1A, HSPA1B, HSPA1L, HSPA5, HSPD1, HYCC2, HYLS1, IAH1, IBA57, ICA1, ID1, ID2, IDH1, IDI1, IER5, IFI16, IFIT2, IFNGR2, IFRD1, IFT20, IFT57, IKZF4, IL10RA, IL1RN, IL23A, IL27RA, IL5RA, ILF3, IMP3, IMP4, IMPDH1, INAFM1, INAVA, INCENP, ING1, ING2, ING3, ING5, INHBE, INO80C, INPP1, INPP5D, INPPL1, INSIG2, INSR, INTS12, INTS13, INTS3, INTS5, INTS9, IPPK, IQCB1, IRAK1BP1, IRF2BP2, IRF5, IRF7, IRF9, IRX3, ISG15, ISG20L2, ISL2, ITGB1, ITSN2, JADE1, JADE2, JMJD1C, JMJD8, JUND, KAT2A, KATNA1, KBTBD11, KBTBD2, KBTBD3, KBTBD4, KBTBD6, KBTBD8, KCNK12, KCNMB1, KCTD10, KCTD20, KCTD3, KCTD5, KCTD6, KDELR1, KDELR2, KDM5B, KDSR, KEAP1, KHNYN, KHSRP, KIF14, KIF3B, KLC4, KLF10, KLF11, KLF13, KLF15, KLF2, KLF4, KLF6, KLHDC10, KLHL15, KLHL18, KLHL28, KLHL35, KLHL8, KLK1, KMT2A, KNSTRN, KPNA1, KPNA2, KPNA3, KPNA6, KRIT1, KRT10, KRTCAP2, KYNU, LAMA5, LAMP2, LANCL2, LARP4, LARS2, LBR, LCA5, LCMT2, LCP1, LDLR, LEO1, LEPROTL1, LFNG, LHX2, LIG3, LILRA2, LIMA1, LIN52, LINS1, LLGL1, LMNB1, LPAR2, LPAR6, LPCAT2, LRATD2, LRG1, LRIF1, LRRC41, LRRC42, LRRC8D, LRSAM1, LSR, LST1, LTA4H, LTB, LTN1, LUC7L, LUC7L3, LY6G5C, LYRM2, LYSMD4, LZTR1, LZTS2, MACIR, MAFG, MAGOH, MAN2B2, MANBAL, MAP10, MAP1LC3B, MAP1S, MAP3K11, MAP3K6, MAP3K7, MAP3K8, MAP4K1, MAP4K2, MAP6D1, MAPKAPK3, MAPKAPK5, MARCKS, MARS2, MAT2B, MATK, MAU2, MAX, MBD6, MCAT, MCFD2, MCL1, MCRS1, MCTP1, ME1, MED16, MED20, MED26, MED6, MED7, MED8, MEF2D, MEPCE, MESP1, METRNL, METTL1, METTL18, METTL22, METTL9, MFAP1, MFF, MFNG, MFSD2A, MGAT1, MGAT2, MGST1, MGST2, MICU1, MID1IP1, MIGA2, MINDY3, MIOS, MIS12, MKNK2, MKRN1, MKRN2, MLKL, MLST8, MLX, MMAB, MMD, MMUT, MNDA, MNT, MOAP1, MOB4, MOCS1, MOCS3, MOSPD2, MPC1, MPV17L2, MRFAP1L1, MRPL14, MRPL20, MRPL27, MRPL32, MRPL35, MRPL44, MRPL45, MRPL47, MRPL54, MRPL55, MRPS14, MRPS18B, MRPS2, MRPS21, MRPS22, MRPS33, MS4A14, MS4A6A, MSANTD4, MSH2, MSRB2, MT1E, MT1F, MT1G, MTERF1, MTERF3, MTF1, MTFMT, MTFR1, MTFR2, MTHFR, MTHFS, MTIF3, MTLN, MTM1, MTMR6, MTMR9, MTPN, MTREX, MTRF1L, MTRFR, MTRR, MUC1, MUTYH, MXD1, MXD4, MYADM, MYC, MYEF2, MYL5, MYLIP, MZF1, NAA30, NAA38, NAA50, NAA60, NACC2, NAGPA, NAIF1, NAIP, NAPB, NAPRT, NCEH1, NCF4, NCK1, NCKAP1L, NCOA2, NCOA5, NCOA7, NCSTN, NDEL1, NDUFA3, NDUFAF5, NDUFAF7, NDUFB11, NDUFB2, NDUFB4, NDUFB6, NDUFC1, NECAP1, NEDD4, NELFCD, NENF, NEU1, NFATC2IP, NFIL3, NFKB1, NFKBIA, NFKBIE, NFKBIZ, NFRKB, NFX1, NGRN, NHERF1, NICOL1, NIF3L1, NINJ1, NINJ2, NIPA2, NKAP, NKAPD1, NKRF, NKX3-2, NLRP12, NLRP3, NLRX1, NMD3, NME3, NME6, NOA1, NOC3L, NOD2, NOL8, NOLC1, NOP10, NPAT, NPC1, NR1H2, NR2C2, NR2C2AP, NR4A2, NRDE2, NRROS, NRSN2, NSD1, NSD3, NSMCE1, NSMF, NSUN4, NT5C, NT5DC3, NTAQ1, NUBP1, NUDC, NUDT1, NUDT15, NUDT2, NUDT21, NUDT3, NUP133, NUP153, NUP214, NUP43, NUP58, NUP62, NVL, NXF1, OARD1, OCEL1, OCIAD2, ODC1, OFD1, OGFOD1, OLIG2, OPA3, OPLAH, ORAI3, OSBPL11, OSBPL5, OSGIN2, OSR2, OTUB2, OTUD1, OTUD6B, OXLD1, OXR1, P2RX4, P2RY2, PAF1, PAG1, PAGR1, PAK1IP1, PAK4, PALB2, PALM, PAM16, PANK2, PANX2, PARS2, PATZ1, PBDC1, PBRM1, PCBP2, PCDHB2, PCDHB5, PCED1B, PCGF1, PCGF6, PCIF1, PCK2, PCMT1, PCNT, PCNX1, PCYOX1, PDCL, PDE3B, PDE4B, PDE9A, PDGFD, PDK4, PDPK1, PDZD8, PEBP1, PEDS1, PELO, PES1, PEX1, PEX11B, PEX13, PGAP2, PGBD2, PGBD4, PGGT1B, PGM3, PGP, PGRMC2, PHAF1, PHB1, PHETA1, PHF11, PHF13, PHF14, PHF19, PHF20L1, PHLDB1, PHTF2, PI4KB, PICALM, PIERCE1, PIEZO1, PIGA, PIGC, PIGM, PIGP, PIGU, PIK3C2A, PIK3CG, PIK3R4, PIM1, PIP4P1, PIP4P2, PITHD1, PITX1, PKNOX1, PLA2G15, PLAGL1, PLAGL2, PLAU, PLCB2, PLD3, PLD6, PLEKHB2, PLEKHF1, PLEKHG3, PLEKHG4, PLEKHG5, PLEKHH3, PLEKHM2, PLEKHO1, PLEKHO2, PLIN3, PLK3, PLK4, PLOD3, PLPP7, PMAIP1, PMM1, PNMA3, PNO1, PNPLA8, POC5, POFUT2, POGZ, POLB, POLDIP3, POLE4, POLG2, POLM, POLR1B, POLR1C, POLR1E, POLR1F, POLR1G, POLR2B, POLR3A, POLR3H, POT1, POU4F1, POU4F2, PPAT, PPFIA4, PPHLN1, PPM1B, PPM1D, PPM1M, PPP1R10, PPP1R11, PPP1R15A, PPP1R15B, PPP1R3C, PPP1R3E, PPP2CB, PPP3R1, PPRC1, PPTC7, PRAM1, PRC1, PRDM1, PRDM8, PRDX5, PRKAB2, PRKDC, PRMT2IP, PRPF40A, PRPS2, PRR14, PRRG1, PRSS8, PRUNE1, PSAP, PSMA2, PSMB6, PSMB8, PSMC3IP, PSMC6, PSMD14, PSRC1, PTBP1, PTCD1, PTDSS2, PTGER4, PTGS2, PTPN1, PTPN12, PTPN22, PTPN7, PTRHD1, PTS, PTTG1IP, PURB, PXDN, PYCARD, PYCR1, PYCR2, PYM1, PYROXD2, QKI, QNG1, QRICH1, QTRT2, RAB11A, RAB11FIP1, RAB21, RAB29, RAB35, RAB5C, RAB6B, RAB8B, RAB9A, RAE1, RALB, RANBP10, RANBP6, RAP1A, RARS2, RASAL3, RASSF1, RBL1, RBM10, RBM14, RBM15, RBM18, RBM22, RBM23, RBM26, RBM33, RBM38, RBM39, RBM43, RBM4B, RBM5, RC3H2, RCAN1, RCC2, RCCD1, RCN1, RCN2, RDH13, REC8, RECK, REEP4, RELB, RELCH, RET, REV1, RFC1, RFC3, RFWD3, RFX1, RGS16, RGS19, RGS2, RHOG, RHOQ, RHOT1, RIMOC1, RIMS3, RING1, RINL, RIOK2, RIOK3, RIPK3, RLF, RLIG1, RMC1, RMDN3, RMI1, RMI2, RNASE4, RNASEH1, RNASEK, RNASEL, RND3, RNF103, RNF114, RNF126, RNF13, RNF135, RNF145, RNF146, RNF149, RNF157, RNF168, RNF20, RNF220, RNF24, RNF34, RNF40, RNF44, RNF7, RNH1, RNPC3, RO60, ROBO3, ROCK1, RP2, RPAP3, RPL21, RPL39L, RPP40, RPRD1A, RPS21, RPS24, RPS6KA3, RPUSD2, RRAGA, RRAGC, RRM2B, RRP1B, RRP8, RSBN1, RSPRY1, RSRC2, RSRP1, RTF1, RTKN, RTL10, RTL6, RTL8A, RTN3, RTN4, RTP4, RUNDC1, RUNX1, RUSF1, RUVBL1, RWDD2A, RXRA, RXRB, RYK, S100A11, S1PR3, S1PR5, SACM1L, SAFB, SAMD4B, SAMD9, SAMSN1, SAP30, SAR1A, SAR1B, SAV1, SAYSD1, SCARB2, SCNM1, SCO1, SCO2, SCOC, SCPEP1, SCYL2, SCYL3, SDCBP, SDE2, SEC22C, SEC23B, SEC24B, SEC24D, SEC61G, SECISBP2L, SELENON, SEMA4C, SENP2, SEPTIN6, SEPTIN7, SERPINA10, SERPINB10, SERPINB2, SERTAD1, SERTAD2, SERTAD3, SETD1A, SETD1B, SETDB1, SETMAR, SFT2D3, SFTPD, SGSM2, SGTB, SH3BGRL, SH3BP5L, SH3KBP1, SHC1, SHFL, SHOC2, SIAH1, SIAH2, SIGMAR1, SIKE1, SIMC1, SIPA1, SIRT7, SIX4, SIX5, SKIC2, SKIC8, SKIDA1, SKP2, SLAMF6, SLBP, SLC10A4, SLC11A1, SLC13A2, SLC15A3, SLC15A4, SLC16A5, SLC20A1, SLC20A2, SLC22A15, SLC22A16, SLC25A19, SLC25A20, SLC25A22, SLC25A24, SLC25A25, SLC25A29, SLC25A36, SLC25A38, SLC25A40, SLC25A43, SLC25A44, SLC26A6, SLC27A3, SLC2A4RG, SLC2A9, SLC30A1, SLC31A1, SLC31A2, SLC33A1, SLC35E1, SLC35E3, SLC35G6, SLC39A6, SLC3A2, SLC40A1, SLC52A2, SLC67A1, SLC71A2, SLC75A1, SLC7A1, SLC7A5, SLC9D1, SLF2, SLTM, SLU7, SLX4, SMAD5, SMARCB1, SMARCC1, SMARCD1, SMDT1, SMG5, SMG9, SMIM19, SMUG1, SNAI1, SNAP23, SNAP29, SNAPC1, SNAPIN, SNIP1, SNN, SNRK, SNRNP25, SNRNP27, SNRNP35, SNRNP70, SNRPB, SNU13, SNUPN, SNX1, SNX10, SNX11, SNX16, SNX4, SOCS4, SORD, SOWAHC, SOX13, SOX4, SP1, SP110, SPAG7, SPAG9, SPAST, SPATA2, SPATA24, SPATA31A1, SPECC1L, SPG11, SPHK2, SPI1, SPNS1, SPOP, SPOUT1, SPRTN, SPRY1, SPRY2, SPRYD3, SPSB2, SPTSSA, SPTY2D1, SQLE, SQSTM1, SREBF1, SREK1IP1, SRF, SRP54, SRRD, SRRM2, SRSF4, SRSF5, SRSF6, SRSF7, SSB, SSH3, SSU72, ST3GAL5, ST8SIA4, STAM, STARD3NL, STARD5, STARD7, STAT1, STAU1, STEEP1, STING1, STK17B, STK38, STOM, STRADA, STRAP, STX11, STX12, STX1A, STX2, STX5, STX6, SUFU, SUGP2, SUN1, SUPT4H1, SUV39H1, SV2A, SVBP, SWAP70, SWSAP1, SYT16, SYVN1, SZRD1, TADA1, TADA3, TAF1C, TAF7, TAGAP, TAGLN, TALDO1, TARBP2, TASL, TASOR, TBC1D10A, TBC1D15, TBC1D20, TBC1D31, TBC1D8, TBK1, TBL1X, TBL1XR1, TBPL1, TBX18, TCEA3, TCEAL9, TCF25, TCFL5, TCP1, TCTN3, TEAD2, TEAD4, TEDC2, TEF, TENT4B, TENT5A, TESMIN, TEX19, TEX2, TFB2M, TFIP11, TGFB1I1, TGFBR3, TGIF1, TGIF2, THAP1, THAP7, THBS4, THEM6, THOC6, TIA1, TIGD7, TIMCC, TIMELESS, TIMM17B, TIMM23, TIMP1, TIMP2, TIPARP, TIPE2, TJAP1, TK1, TLR7, TM2D2, TM2D3, TM9SF2, TM9SF4, TMED1, TMED2, TMEM115, TMEM138, TMEM169, TMEM174, TMEM18, TMEM185B, TMEM245, TMEM248, TMEM256, TMEM259, TMEM263, TMEM268, TMEM39A, TMEM39B, TMEM51, TMEM87A, TMEM91, TMF1, TMSB15B, TNF, TNFAIP1, TNFAIP3, TNFAIP8, TNFRSF10B, TNFRSF12A, TNFRSF21, TNFSF10, TNFSF14, TNFSF9, TNPO1, TOB1, TOGARAM1, TOR1AIP2, TOR1B, TOX4, TPGS2, TPMT, TPP2, TPRG1L, TRABD, TRAF3IP2, TRAPPC1, TRAPPC11, TRAPPC13, TRAPPC4, TRIB3, TRIM21, TRIM23, TRIM24, TRIM35, TRIM52, TRIM68, TRIM8, TRIP12, TRIP6, TRMO, TRMT10C, TROAP, TSC22D1, TSC22D2, TSEN34, TSEN54, TSLIG3A, TSPAN10, TSPAN17, TSPAN32, TSPO, TSPYL1, TSR2, TTC13, TTC19, TTC31, TTC32, TUBD1, TUFM, TUFT1, TUSC1, TUSC2, TUT7, TXLNA, TXNDC11, TXNRD1, TYK2, TYSND1, TYW2, U2AF2, UAP1L1, UBA3, UBAP2L, UBE2C, UBE2E1, UBE2H, UBE2I, UBE2M, UBE2Q1, UBE4A, UBIAD1, UBP1, UBTD1, UBXN7, UEVLD, UGCG, UNC119, UNK, UPF3B, UQCC2, UQCC4, UQCRB, URB2, URGCP, URM1, UROS, USP10, USP2, USP27X, USP32, USP35, USP38, USP4, USP42, USP48, USP5, USPL1, UTP15, UTP3, UVSSA, VAMP4, VARS1, VCAN, VCF2, VCPIP1, VCPKMT, VEGFA, VMP1, VPS26A, VPS33B, VPS37A, VPS37C, VTI1A, VWA5A, WAPL, WAS, WASL, WBP2, WBP4, WDCP, WDR12, WDR18, WDR26, WDR33, WDR4, WDR43, WDR47, WDR49, WDR53, WDR77, WDR90, WFDC10B, WHAMM, WTAP, XKR8, XRCC5, XRCC6, XRN2, XXYLT1, XYLT2, YARS2, YDJC, YIPF1, YIPF5, YJU2, YME1L1, YPEL2, YTHDC1, YTHDF2, YWHAZ, ZBED3, ZBED5, ZBTB10, ZBTB14, ZBTB2, ZBTB21, ZBTB3, ZBTB34, ZBTB43, ZBTB45, ZBTB46, ZBTB5, ZBTB9, ZC3H12A, ZC3H15, ZC3H4, ZC3HAV1, ZC3HC1, ZCCHC24, ZCCHC9, ZCWPW2, ZFAND2A, ZFAND2B, ZFAND5, ZFP1, ZFP3, ZFP36, ZFP36L2, ZFP82, ZFPM1, ZFX, ZFY, ZKSCAN2, ZKSCAN5, ZKSCAN7, ZMYND19, ZNF106, ZNF114, ZNF134, ZNF16, ZNF160, ZNF17, ZNF175, ZNF18, ZNF181, ZNF197, ZNF200, ZNF202, ZNF213, ZNF22, ZNF232, ZNF239, ZNF24, ZNF256, ZNF260, ZNF273, ZNF274, ZNF280A, ZNF280B, ZNF281, ZNF296, ZNF317, ZNF320, ZNF324, ZNF329, ZNF331, ZNF341, ZNF35, ZNF358, ZNF367, ZNF383, ZNF398, ZNF410, ZNF420, ZNF426, ZNF428, ZNF429, ZNF430, ZNF431, ZNF451, ZNF460, ZNF467, ZNF469, ZNF470, ZNF48, ZNF484, ZNF500, ZNF503, ZNF511, ZNF512, ZNF513, ZNF518B, ZNF524, ZNF526, ZNF529, ZNF549, ZNF555, ZNF562, ZNF564, ZNF565, ZNF567, ZNF586, ZNF593, ZNF606, ZNF613, ZNF614, ZNF615, ZNF616, ZNF622, ZNF627, ZNF649, ZNF654, ZNF662, ZNF668, ZNF671, ZNF672, ZNF679, ZNF684, ZNF689, ZNF691, ZNF692, ZNF701, ZNF75A, ZNF77, ZNF773, ZNF776, ZNF784, ZNF787, ZNF79, ZNF816, ZNF823, ZNF92, ZNF93, ZNFX1, ZNG1A, ZNG1E, ZNHIT3, ZSCAN16, ZSCAN2, ZSCAN25, ZSCAN31, ZSCAN32, ZSWIM3, ZUP1, ZWILCH, ZXDA, ZXDB, ZYX

Column: supp_gks959_nar-01501-x-2012-File009.xls-150_min_1_25D_vs_150_min_EtOH-ensembl_gene_id; supp_gks959_nar-01501-x-2012-File009.xls-150_min_1_25D_vs_150_min_EtOH-Gene
Caption: Supplementary Data
Genes (26): ARHGEF2, ASAP2, CAMP, CCR1, CD14, CHSY1, CITED4, CXCL8, GPER1, HBEGF, LRG1, LRRC8A, NFE2, NINJ1, NOD2, NRROS, POU4F2, PPARGC1B, RP2, SAT1, SEMA4D, SEMA6B, SLA, SMS, THBD, ZYX

Column: supp_gks959_nar-01501-x-2012-File009.xls-150_min_T_D_vs_150_min_TsA-ensembl_gene_id
Caption: Supplementary Data
Genes (361): ABHD18, ADARB1, AFF1, AGAP6, AGPAT4, AGPAT5, AGTRAP, AHI1, AKR1D1, ALDH1B1, ANGEL2, ANKDD1A, ANKRD36, APOBEC3C, APOC1, ARHGAP33, ARHGAP5, ATOSA, ATP11C, ATP1A1, ATP1B3, ATP5IF1, ATP5ME, ATP5MF, ATP5MG, ATP5MJ, AURKAIP1, AZIN1, B4GALT2, BIRC3, BLZF1, BMPR2, BOLA3, C19orf53, C1orf35, CA11, CAPG, CAPRIN2, CBL, CCDC12, CCDC167, CCDC91, CCS, CD163L1, CD52, CD74, CD79A, CDAN1, CDC14A, CDC34, CDON, CEBPD, CEP131, CEP192, CEP43, CFAP68, CFAP74, CHD7, CHRNA5, CLASP1, CLPTM1, CLUH, COA8, COX16, COX7B, COXFA4, CPSF4, CREB1, CSGALNACT2, CSPP1, CSTB, CX3CR1, CXXC5, CYBRD1, D2HGDH, DBI, DDA1, DDI2, DDT, DEFB1, DENR, DIS3, DOCK8, DPP8, DTWD2, DYNLL1, EBLN2, EIF1AX, EIF2AK4, ELOB, ENY2, ERAP2, ERGIC1, EXO5, EXTL2, FADS1, FAM168B, FARSB, FASN, FBXO22, FCAR, FKBP14, FKBP1A, FKTN, FMC1, FURIN, GABPB2, GALNT11, GDE1, GDPD1, GET4, GIPC1, GJC1, GLIPR1, GLS, GNAI2, GNG5, GOLGA8B, GPCPD1, GRIPAP1, GSDMB, H1-10, HAX1, HBEGF, HCST, HINT1, HMBOX1, HNRNPA2B1, HNRNPU, HOOK3, HYCC2, ICMT, IFI27L1, IGIP, IL10, IL17RD, IL18, INIP, ITPR1, JHY, KIF1B, KMT2C, KTI12, KXD1, LAMP5, LCOR, LEP, LGR6, LILRB2, LINS1, LMOD3, LPP, LRRC1, LSM5, LUC7L3, MAN1A1, MAN2A2, MAPK8IP2, MBD6, MCM8, MCMDC2, MDM4, MDN1, ME2, MGAT1, MICOS13, MOB4, MRPL2, MRPL21, MRPL51, MRPS25, MSH3, MT1E, MT1G, MUC1, MXD3, N4BP2, NAA16, NAIP, NBPF3, NDUFA3, NDUFB2, NDUFB6, NDUFB7, NFAT5, NFATC2IP, NFX1, NGLY1, NHP2, NKTR, NLRP8, NME4, NOL4L, NOP10, NPIPB11, NPIPB8, NR2C1, NUBPL, OCIAD1, OGT, ONECUT2, PAPLN, PARK7, PARVB, PCGF6, PDCD5, PDE4C, PDE7A, PEDS1, PES1, PHACTR4, PHB1, PHIP, PIGN, PIP5K1C, PKD2, PKM, PLA2G2D, PLXNB2, PNPT1, PPA2, PPFIA1, PPM1B, PREB, PTBP3, PTCD2, PTGES2, PTGR2, PTP4A2, PTPRA, PYCR2, R3HDM4, RAB22A, RAB27A, RAB5C, RAC3, RASSF4, RAX2, RBIS, RDH10, RGS19, RHBDL2, RILPL2, RIMS4, RNASEK, RNF103, RNF213, RNF217, RNH1, RPA3, RPL26, RPL31, RPL36, RPS21, RPS24, RPS7, RRP36, RTN3, S100A11, S100A6, SACS, SALL4, SAPCD1, SDHAF4, SDHB, SEC16A, SEC61G, SEMA3E, SERBP1, SERPINI2, SFXN1, SHCBP1, SHROOM4, SLC1A5, SLC25A34, SLC39A3, SLC44A4, SLC46A3, SLC66A1, SLPI, SLTM, SMG1, SMIM26, SNAPIN, SNRPB2, SNRPF, SORL1, SPA17, SPATA31H1, SPTBN1, SRGAP2B, SSNA1, STK36, STX6, SULT1A1, SUSD1, SZT2, TACC1, TAF13, TAF1C, TARBP1, TARDBP, TBC1D32, TLE5, TMA7, TMED1, TMED9, TMEM141, TMEM17, TMEM238, TNFSF15, TRAPPC5, TRIM13, TRIM52, TRMT13, TTC13, TTYH3, TUBB2A, TUT4, TXNDC17, TYROBP, UBL5, UQCC2, UQCR10, UQCRB, UQCRQ, USP32, USP48, USP49, UTP15, UTS2, VCPKMT, VPS13B, WASHC3, WDR83OS, WDR88, WRN, WSB1, ZFP36, ZFP69B, ZMIZ1, ZMIZ2, ZNF14, ZNF223, ZNF394, ZNF430, ZNF483, ZNF493, ZNF514, ZNF549, ZNF577, ZNF587, ZNF594, ZNF652, ZNF69, ZNF789, ZNF81, ZNG1E, ZSWIM8, ZXDC, ZYX
